Paper: PMC12153181
Gene lists read by software from the paper's tables and supplementary files (Rummagene). Names were converted to human gene symbols, whatever the organism studied; row order is not kept.

Column: 12864_2025_Article_11748.nxml-Table_6-Gene
Genes (23): ADAMTSL1, ARHGAP26, CASTOR2, CTNNA2, CTTNBP2, CXCL16, DENND11, EFHB, EMC10, ETNPPL, FBXL4, GALNT18, GARIN5A, GATAD2A, GPR39, GRM8, GUCY1A2, ICE2, KCNH7, KDM6A, LRRC43, MYBPC2, NOP53

Column: 12864_2025_Article_11748.nxml-Table_6-Trait
Genes (20): NAALADL2, RANBP17, RAPSN, RPS6KA5, SDK1, SFXN5, SLC22A8, SLC2A3, SMAD1, SNTB1, SYMPK, TENM4, TPPP, TRPM3, TTC28, USP54, XPNPEP1, ZBTB8A, ZMYND15, ZNF706
